Paper: PMC4390165 (part 2 of 2)
Source: Rummagene, which extracts columns of genes from supplementary tables. Genes are given as human symbols even where the study used another organism, and not in the table's order.

Column: NIHMS61918-supplement-6.xlsx-sTable4-GeneSymbol
Genes (608): GFM1 LCP1 ADD1 NDUFV2 NAA38 ALDOB PFKM NPL MVP ATP5MG SUCLG2 HSD17B11 PEPD FLNC SLC25A10 DCXR ACSS1 ATP5PB DTD1 SAR1A DARS1 HIBCH SERPINH1 CAPRIN1 NAMPT SUCLA2 QDPR H1-5 PNPO PSMD7 PLS1 ZYX PBLD AKR1A1 EPB41L3 GNAI3 SIRT3 PSME2 RPL35A NDUFA6 COX5A EHD2 ATP6V1C1 RPL15 ATP5F1D ICAM1 IQGAP2 HAAO PSMB2 ATP5ME GATM PPIB NSFL1C TGM2 GPD1L CORO1A DECR1 S100A11 MYO1C NONO NDUFA9 TNPO1 CRIP1 EPHX1 COX7A2 SLC3A2 SH3BGRL3 CANX YWHAZ YWHAQ ETFA TPD52L2 MLEC MRPS9 DAZAP1 GLRX5 ITIH2 ACAA1 CTSL APOC2 BBOX1 COX17 RPS2 OAT ANK3 PRKCSH ANXA5 ZFHX3 CEP104 ELOB SUCLG1 CNPY2 PCK2 IDH3B CDH16 PGM2 GPX3 ADH1B GALM CAVIN3 RPS8 HECTD3 ECHS1 APMAP HNRNPAB NDUFA11 NHERF1 CD74 IBA57 PRPSAP1 CHMP3 MSRA ATP5PO GIMAP4 SCP2 ITIH1 NOLC1 GALT OCIAD2 ATP5MF DLAT NDUFA7 AFG3L2 CAPG PSMB8 TNIP1 FLII SDHB ABHD10 SF1 TMX1 IDH2 LAMC1 PCCB PAICS TBC1D10B USP7 RIDA OGDHL HSPA1L WARS1 NDUFB10 MME FTO HGD DDOST EHHADH PPP2R2A MCCC1 GAA MARCKS QPRT RPA3 DNPEP PRODH2 EIF5A DYNC1I2 TWF2 ALAD RCN1 CAPN1 GLUD1 AIMP2 USP5 CKAP4 DDC CAST DCPS PSMB4 BKGD U2AF2 ACSL1 TLN2 RPRD1B SORBS1 VAC14 IARS1 DHRS4 UQCRC2 PTGES2 MT-CO2 ACAT1 BCKDHA EPRS1 RPL23 MRPL11 PSMC2 ATP1B1 NPM1 CPT1A S100A10 SF3B4 DLST PDLIM2 IPO5 SF3B3 PDK2 PSMB9 UGT2B4 ECI1 ATP5PD HDHD3 MARCKSL1 NUCLEOLIN HSPA2 G3BP1 FH PCK1 ALDOA RPL7 BUB3 CAPZA1 PGK1 NDUFA8 LYPLAL1 HDLBP NAP1L1 CPT2 FN3K EFHD2 CCNB1 RPL23A HACL1 SAMHD1 NDRG1 MTHFS MAP7 PDLIM7 NEBL MYDGF ACO2 TST TRIM25 PMM2 FECH OSBPL8 NQO2 NUMA1 NUP93 BHMT S100A4 GART LSM2 LYZ HSPE1 ACADSB ITPA ATP5F1C EPHX2 ACADS EIF2S1 ATP6V1H UQCR11 ALDH5A1 AUH AK2 PKM RANBP1 SLC27A2 GBE1 SORD ATP6V1B2 AMACR DGLUCY ACSF2 SYNJ1 HSD17B8 LXN GRHPR LACTB2 PSME1 CEP152 ENSA FHL1 HMOX1 PML NCEH1 HAGH RENBP COX5B AIFM1 NDUFB3 SPTB NDUFA13 RPL14 RBM25 ATIC DPYS RBP4 ETFDH ATP6V0D1 MGST3 CUBN RAB17 SEC61B ESYT1 ADRM1 HUWE1 ACSS3 RPL31 GGH ATPAF1 PCNA ACBD3 CNN2 USO1 MTX2 NDUFB4 GLS DNAJA3 DDX17 SLC25A4 YBX1 SMIM20 LGALS1 ASL ATP6V1G1 PCCA KARS1 COX7A1 HMGCL VWF KHDRBS3 RPL29 KHK ALDH6A1 SRI ACAA2 H1-4 YWHAH PC RPL28 LDHB SSR4 PEA15 BHMT2 OSTF1 SLC25A11 NDUFS1 CYC1 ETFB IFI16 IPO4 ACY1 ANPEP PGM3 VIL1 NDUFA2 PPARG SERPINA5 GLYAT CRAT RPA1 CSNK2A1 NDUFS4 LARS1 FERMT3 ASPDH SLC25A5 ALDH4A1 AK3 GLYATL1 PDHB PSMB1 SLIRP IMPDH2 ECHDC3 DLD SLC2A5 NIBAN2 NNT AGXT2 CTTN UPF1 BIN1 MTPN SNU13 CPQ HADH CYCS ALDH2 PSMC4 NFU1 ALDH16A1 CAPNS1 PPP1CC COXFA4 ERO1A GATD3 GNAI2 HSPA13 C1S FKBP5 PRDX3 NPEPL1 RPN2 LRRFIP1 TMED9 SRM ACSM2A NDUFS2 UQCRB KYAT3 ACAD8 RDX IVD PSMD2 ZNF74 GDI1 FLNA ITGA1 L2HGDH TNXB B2M VWA1 ANXA1 LRPPRC PDCD6 HMGN1 CRYM UGT2B7 GCSH SEC23A ECHDC2 PSMD1 MGLL CMAS COX4I1 SNX12 G6PD CHDH MPI ATP1A1 LDHA MMUT SELENBP1 GSTA1 UQCR10 DNAJC8 CSK PBDC1 APOO PRRC1 RPL7A GGACT PURB EIF3E CLYBL SYNJ2BP PSAT1 SNX4 U2AF1 PYGB ACADM MAPK1 RPS11 RARS1 PODXL CYB5R3 ABCB6 HNRNPA0 IQGAP1 STOM GOT2 ANXA2 NDUFS3 SH3GLB1 EIF3I DSP FAM120A ALDH8A1 UQCRC1 ACTR2 PRCP ERAP1 ATP5PF CORO1C PGAM1 PDZK1IP1 MPST FBP1 AKR7A3 NIPSNAP3A SERPINB1 ATP5F1A ALDH1B1 FAHD1 BPNT1 GFPT1 TWF1 EEF2 DCTN1 ACSM2B RPS18 SON TJP1 GDA RPL3 TFAM PFKP GK DLG1 TXNRD2 RPL4 KGD4 PPT1 PEBP1 MECP2 EIF2S3 WSCD1 RNPS1 MLYCD NDUFA10 EIF4A1 GPD1 MTDH RBM8A PPM1F FTCD NANS RPS25 ABAT PCYT2 ATP6V1A NDUFA12 A2M TTC38 ACO1 CAVIN1 NHERF2 HPD HSDL2 TARS1 MT-ATP6 PYGL PSMB10 TXNDC12 ADD3 TYMP ATM TTN RPL13 RPL9 RTN4 RAB11B COX6C ACLY NPC2 VIM FER1L5 FABP1 RPS12 SPAG9 GPI PUF60 ACOT7 ANXA4 GCHFR MRPS23 CNTNAP1 GANAB SLC25A35 GCA PDZK1 ERGIC1 FBP2 ATP5F1B AK1 ACOT13 NECAP2 TPR TRPM3 DARS2 FTH1 HMGCS2 C7 THUMPD1 CBX3 YWHAG IMPA1 GUSB TFRC COPB2 OGDH BDH2 NUCKS1 YARS1 TAGLN2 GSTA2 ASPN MTCH2 WDCP NDUFV1 DMGDH ADSS1 PDIA3 COPG1 GSTM3 ARL1 TSTD1 SOD3 FBXW7 ASS1 PRDX4 MCCC2 AK4 CA2 HINT2

Column: NIHMS61918-supplement-3.xlsx-sTable1-GeneSymbol
Genes (1593): HAAO DTD1 PGLS CPM DNAH1 SUGCT C4B NDUFA2 RPN1 NUCKS1 ITPA PSPH CKAP4 U2AF1 LYPLAL1 ECHDC1 TAGLN2 COX17 PLOD3 APOC1 NPC2 PTER KRT5 ARPC5 CBR1 CHCHD3 CTNNA1 IMPA2 RPL7 GOT2 RBM25 LDHD APOB SPTBN1 SCP2 FAHD1 SNRPC NDUFA13 YWHAZ PTGDS ISCA2 EHD1 PDCD6IP CALB1 ACSM2B CFL1 OGDH ADH6 PURA GART CUTA C3 PHPT1 GPS1 STIP1 ANXA6 TUBB2A GALE TGFB1I1 RTCB MYH9 ACE ATP6V1F NTPCR SUCLG1 RBP5 EIF3G ADH5 PDXP EFHD2 ARHGDIA PRXL2A ACADSB SSR4 RAB7A ENO3 MRPL46 HPD UGDH OPA1 HNRNPDL NDUFA12 CNN2 AKR1B1 BIN1 FABP1 HSPA2 AP1G1 MECP2 PAFAH1B2 REXO2 DPYSL2 SLC25A5 KBTBD11 COL15A1 C2 DUT ARPC5L UQCRB CBX3 PABPC4 DARS1 TOMM22 ABI1 NAT8 GFI1 DDT C4BPA PSMB6 RPL17 CP SIRT5 ITIH1 CMBL DYNC1I2 BASP1 DYNC1LI2 SNAPIN C1QC GGACT HSP90AB1 DYNC1LI1 COL6A1 UBXN1 CRYAB SUMF2 ALDOC RNASE6 IGLL5 VPS26A GFUS SLC25A6 ACADVL GDI2 ACAT1 ATP5F1B CA2 PSMD4 AIF1L ILF3 NDUFS5 ACLY TPM3 ATP6V1G1 CBR4 COA3 PDLIM2 XRCC6 EIF3F SERPINC1 EIPR1 ME2 PDLIM1 HSPA4 GPX4 PAXX TUBB4A S100A6 DDX51 EPB42 FAHD2A RPS18 LGALS3 HSPA5 NEDD8 DR1 SPTAN1 TRIP6 HSD17B8 APOH ETFA NAP1L4 BCKDHB TGFBI GSTM3 LRRC47 COASY OGDHL CA1 BUB3 TPM4 LAMA4 A1BG ISOC1 ELOC MAT2B NDUFA6 HNRNPH1 FAAH2 PSAP CAPG ARHGDIB EIF4A2 SNX6 CTSD SMC1A PCK1 CD2AP MGLL PNPT1 GSTK1 NDUFB10 PIPOX FSCN1 MTTP NUP88 CS NIPSNAP1 RPL5 PC TXNDC17 HAGH ACTR2 SLC25A13 LHPP HMGCL HGD WARS1 ATP5PB RPS13 SQOR ARHGEF11 MYO1C TRAP1 NDUFS3 EPB41L2 HEATR5A VCL EIF3B PHB2 SEC13 ITGA6 MACROD1 CLIC1 EML4 PON1 DHX9 SHMT2 DNM2 CAPNS1 MAP7 FLNC BHMT2 SSBP1 HDGF S100A8 GALM PRKAR2A VIM GNAI2 PRPF8 AFG3L2 TF DLG1 APOL2 SULT1C2 FGG FERMT3 PEBP1 ALDH4A1 RPS12 S100A13 RRBP1 ATP5PF DCN NHERF1 CYB5A PDZK1IP1 DCTN1 GPX1 CFH MYDGF HIBADH AP2A2 NDUFS6 ABHD10 ACSM2A CCT3 UBE2L3 ANP32A CAPRIN1 PSMD11 CRKL ACOX2 AP2B1 DPP3 MRPL1 NUDT21 LGALS1 SOD1 NAGK COPG1 SLC6A19 CNN1 LSM3 HSD17B10 ALDH1L1 NDUFA9 DLD NUDCD2 PVALB ARPC4 PRCP TARS1 ADD1 CANX HBA1 RPS15A FMO1 ACAA2 NDUFA8 TUBB6 CNPY2 NACA OAT HSPB6 RDH13 NBAS DNAJB11 ANXA4 CSRP1 SEC24C ALDH1B1 ACSF3 PRODH2 MCCC1 DBI AGRN COX6B1 CCT8 VAT1 CCT4 RPL34 COL6A2 GBE1 IARS1 HPCAL1 BMP4 EIF3E DCTN2 PSMB10 FIS1 H1-5 CDH16 SHPK AKR7A3 TYMP EEF1G PDIA4 GRB2 NONO FAM151A FAM114A2 UCHL3 DNASE2 HNRNPA2B1 LGALS4 SDR39U1 ABAT FKBP2 CAPN2 RPL9 CPSF1 COX7A2 CALU EIF6 RRAS2 FKBP4 TNS1 COTL1 LMO7 PSPC1 NDUFB11 HNRNPL AOX1 TBCB PYGB RPS21 LIN7C PUDP ARHGEF7 HSPA9 CHMP4B GFM1 EEF1B2 SDHB SNX12 GANAB TPR CAPZA1 SDHA FRMPD1 SUB1 LZTFL1 PTPA SERPINH1 HEBP2 EIF3A FUBP1 ACOT13 KRT19 LAMA5 MT1F CD74 C5 MYL9 SUOX ACADL FABP3 PFKP TLN1 ARF4 SHTN1 SIAE IDH3G NID1 BDH2 A2M IMMT GNB1 TXNDC5 DGLUCY PSAT1 GALNT11 SF3B2 CRYM DNPH1 HNRNPU NDUFS4 PSMD14 TIMM8A HEBP1 LAMP2 NDUFA7 EMILIN1 DCTN3 COX4I1 CALML3 PLIN3 PRDX6 ENPEP RAP1GDS1 AP3M1 EHD4 CFB SH3GLB1 PTMS HNRNPA1 PFDN5 HNRNPA0 TFG MSN NAPSA CAND1 TBCA ATP5F1D NARS1 LSM7 VDAC3 DNAJA1 GSS LONP1 PPCS LRP1 UFL1 DPEP1 NDUFA5 JAM3 CRP HNRNPF GALK2 NDUFS2 RPL30 PSMA7 MAPRE1 YWHAE HSP90B1 HSPA1A TMOD3 SOD3 GLRX3 PPA2 TNC CIRBP BLVRA ACAA1 SNX9 PPP1CA RCN1 HNRNPM ENTPD5 SERPIND1 NDUFB9 PRKCSH TMOD2 PBDC1 ALDOA ARL3 ECHDC2 MYH11 COX5B TSN PDZK1 SERPINF1 USP5 MACROH2A1 KRT7 CPT2 SNX1 SAA2 IDH3A ABCB6 LANCL1 DHX15 F13A1 SERPINA1 NDUFAF3 RPS19 WDR1 SERPINF2 ALDOB GMFB AKR7A2 LIPN ATP6V1H PCBP1 SF1 HP1BP3 HMGCS2 FKBP1A EIF4B C7 RPS29 TKFC ASPDH PSMA3 HCLS1 EEA1 ASS1 TPPP3 PTMA GSN PEPD APRT HSPA4L PTGR1 ANXA1 RPL31 NPEPPS UPF1 LSM2 SLC25A3 SERPINA5 ARCN1 F9 S100A1 PARK7 GLO1 MTDH FH CRIP2 LIMA1 PLXNB2 SUCLG2 ATP5F1A NME2 EPS15L1 RBM14 YBX1 UQCR11 RPL29 DBNL AIFM1 ERP44 C6 CTNND1 PDLIM7 MYCBP NAP1L1 SCO1 TRIM28 DENR FGB RIDA LAMTOR2 GNA11 CFI RBX1 PAICS FARSA GDA TAX1BP3 PARP1 ADIRF CTSH HSPD1 ATP1B1 CNBP PSMC5 PFN1 COPS8 FGA IDH1 SAMHD1 RPL15 TIMM44 VPS35 PSMC6 COL4A1 PTGR2 UQCRC1 GNPDA1 AMBP LAMB1 RGN CAST CAVIN1 LPP ACAD8 RPL10A MRPL19 ECI1 IDH2 CALM1 NIT1 GDI1 COL4A2 LAMP1 PLCL2 BSG ACSF2 EHHADH ACP1 CAVIN2 CRYZ LMNB2 PFDN1 SH3BGRL3 RAB14 EPHX1 NDUFB8 UQCR10 SRSF3 PLS3 FTO CTSS ANPEP TUBA1C SHMT1 VARS1 RALY GCDH DDB1 ACTR1A CSTB CTSC ERAP1 LTA4H CTH APOD SLC25A11 STOM IST1 IDH3B NDRG2 RBKS FHL1 TST HNRNPD USP7 ACTN4 TMEM63B ASAH1 BPNT1 SNRPA1 TIMM9 CSRP2 NNMT RPL22 HSDL2 CTSZ PML RPL7A KRT9 MRPS23 ECHS1 ADH1B DBN1 COPZ1 COMT UPF2 WDCP COMMD3 UQCRH PHKB SH3BGRL SYNPO PSMA6 AP1B1 DECR1 HOGA1 BBOX1 EIF4H ILK MRC1 NIT2 H1-0 NAA38 VCP ALDH5A1 TXNRD1 KDM4C MVK HPX PPIB RPS16 PTBP1 COX5A PURB JCHAIN EIF3I ALDH2 PSME2 SNX3 TNXB SYNCRIP COBLL1 RAD23B CHDH GATD3 PSMD9 FECH NT5C HDHD3 VTN LRP2 PPP1CB TIMM13 MATR3 NUCLEOLIN TIMM50 ACTR5 HGS PSMC2 IQGAP2 CALD1 OXSR1 RPL12 ACBD3 ERH FBP1 LRPPRC PNP M6PR TCP1 DLST NAXE PSMC3 PLPBP OXCT1 NIBAN2 CA12 TWF1 AGMAT PSMA2 DPYS APOA4 PIGR DHRS4 COL1A1 DCXR AGT THBS1 LETM1 KNG1 OCIAD1 TFAM PDLIM5 CSDE1 NUDT5 PFN2 BCAM ARG2 PALM2AKAP2 NDUFB1 PTRHD1 HBB RTRAF PMPCB CYCS ARPC3 AIF1 TJP2 CUBN COA6 HSPB1 EIF4A1 CARHSP1 TGM2 ACSM3 MIX23 ASPN ARPC2 RPS14 SMS NDUFV2 TSTD1 MYH10 ALDH9A1 SERPINA6 GPD1L SNX27 ICAM1 BCL2L13 ACOT2 FTH1 ARHGAP1 PPP2R2A PGAM1 CFL2 AP2A1 MME STX7 NDUFS7 LBP HSPG2 RAB5C MT-CO2 PRKAG1 CNTNAP1 BANF1 ARFIP1 PGM1 RPLP2 STOML2 NID2 CKB ESD RPS25 H1-4 C8orf82 ILF2 AHSG MSI2 LAD1 CCAR2 KHDRBS3 CAP1 SH3GL3 ENO1 PDIA3 GAPDH CRYL1 GPI SRSF7 TPI1 SPR PYGM FAM114A1 TMEM205 SF3B4 PCK2 TXNDC12 SRSF11 NDUFV3 PLK3 ANXA3 TRAPPC3 RPS6 PDK2 BAZ1A PSMB4 COL6A3 RNPS1 PAFAH1B1 LCP1 CDHR2 EIF2S2 RPS5 SFXN2 PEA15 ATIC DDX5 PDE5A RNH1 EPB41L3 APOO SNRPE EIF4A3 ATP5F1C HARS1 COQ9 PIP4K2A PSMB7 CALML6 PRDX3 ATP5MG ENO2 SLIRP AGAP2 DDX17 HSPA12A HNRNPH2 HEXA CLU EIF5A USO1 TXN2 ERLIN2 GOLGA5 CIAO3 SOD2 YWHAB SEPHS2 MDH2 CTSL CCDC50 NUDC SAMM50 P4HB DNAJB1 PPP5C LYPLA1 SLC25A4 CCT2 HACD3 ACSL1 DUSP3 GSTO1 NAPRT COPE APOC3 CPVL PSMB5 FN3K PCNA AGXT2 RPL23 CYRIB HSBP1 ATP5MK PSME1 FERMT2 TMT1A KRT10 CD47 PCYT2 DAZAP1 SARNP AK1 MDH1 RBBP9 SERPINB6 FN1 NHERF2 PSMD8 ATP5MF MRPL12 GRHPR NANS CCT5 COL1A2 PPIA CNN3 LACTB2 GRPEL1 ATP6V1E1 OGN HNRNPK PFKL SLC5A2 LDHB MICOS13 GMPPB YWHAG SEC23A AMN PDHX MPST CES2 NDUFA11 GRIPAP1 ANK3 ACTR3 TOMM70 PPL RNPEP OTUB1 AK2 ZNF74 KPNB1 RDX SF3B3 QPRT ITIH3 SNU13 RPL6 PFKM DNAJA2 PA2G4 AARS1 BDH1 COXFA4 IVD MAT2A CLPB GNS ZYX SRP14 TOMM40 YWHAH PHGDH SCFD1 SEC31A GMPR2 SAA1 CLTB PKLR R3HDML SNX2 SCARB2 GSR C1QBP RTN4 PGD CLINT1 HSP90AA1 CIAPIN1 GALK1 UCHL1 LSM6 WBP2 POSTN ABHD14B L2HGDH APOE GNG12 APOA2 FAM3C NUMA1 ORM1 AP1M1 PDHA1 NFU1 FHIT NEBL PRKAR1A MAOB BCKDHA AFMID C4A F2 BCLAF1 SRSF9 COL12A1 NSFL1C GLYAT HP SFPQ PCP4 FAH LAMTOR1 CTTN ACAD11 PAWR FLOT1 PSMB2 EEF2 KIAA1217 PPIF ANXA5 CORO1B ACOT7 SERPINA7 ATP6V0D1 VPS29 U2AF2 MARCKS FLNB RSU1 KHSRP FUS SRSF1 ATP6V1D ADD3 AKR1C3 AHCY RPS2 ANXA11 CPPED1 ORM2 PCCB ATP6V1A AZGP1 HSPH1 TWF2 KANK3 RARS1 ALDH16A1 GOT1 ALDH8A1 GPX3 CCT6A CYB5R3 HNRNPC EMC2 ABCB10 RPLP0 ALAD FTCD CRYAA UQCRFS1 RPS8 G3BP1 GLRX GNB2 TPD52L2 RACK1 MTHFS PFDN6 RPS3 SERPING1 UBE2N SRM FBP2 UBA1 ANKRD11 SORBS1 CFHR2 PRDX4 PODXL USP14 WASF2 LMNB1 HTRA2 FDX1 SRI HNRNPH3 COL18A1 TJP1 HNRNPAB AMACR ATP6V1C1 CNDP2 C8A LGMN STRAP PCBD1 GC GNAI1 RPL11 MTHFD1 PSMB1 PRDX2 PBLD ALB BCAT2 SNF8 MIF TOLLIP IAH1 EML2 LMNA CCS RPSA LTBP1 MCCC2 C8G ATP5ME ETFDH SNRNP70 PRELP UBE2M ACSS1 PRMT1 GLUD1 NPL PLTP CLYBL SLC25A35 PGM2 GLOD4 CPQ ITIH4 SURF4 OSBP GRSF1 BHMT SELENBP1 SPRYD4 ALDH6A1 SYNJ1 NDUFA10 CKMT2 AP3B1 HLA-DRA KRT8 CMPK1 ALDH1A1 PTPRK SET DNAJA3 FXYD2 CRIP1 PGRMC1 NAMPT PTGES2 SPAG9 ACTN1 ITIH2 NOLC1 RO60 DDX3X UGP2 COX7A1 APCS TAGLN PCMT1 PSMD7 NUBP2 EIF2S1 NSF ECH1 HRG TOM1L1 GLYATL1 BPHL PHB1 CTSA VWA1 SNRPD3 LRPAP1 PMM2 EPS8L2 GLRX5 VPS25 PALLD KHK OLA1 ITGB1 COX7A2L SCPEP1 MTREX TXNL1 AIP MLEC PFDN2 AHNAK PNPO MIEN1 MPP1 TPD52 GSTT1 RPL18 DDX39B TXN AK3 ACY3 SNRPD2 MGP LRRFIP1 TRIOBP GGCT DIABLO PSMB3 BGN CASP12 PCBP2 MRPS22 NPLOC4 SORD RUVBL2 ALDH7A1 RAN SQSTM1 ANXA7 LAMC1 RPL35A SAA4 ASPA SKP1 TRA2B NDUFB3 SERPINA3 DDAH2 RUVBL1 ATP6V1B2 ACOX1 MYL6 NME1 ATM GFPT1 MAPT HADHB DBT SCRN2 BLVRB VWA3A TUBB4B XPNPEP1 AFM HADH CORO1A NPM1 PITRM1 ITGB2 RPS3A KRT79 RPL4 GSTA2 GK TINAGL1 AUH ARPC1B TTR HBD PMVK AK4 RANBP1 SLC25A24 QDPR DDX1 CEP152 ETFB GET3 RPL23A STAT1 RPL14 THOC7 TUFM CLTC GIPC2 VCAN H4C1 CHMP1B CD99 DPP4 SLC25A10 ABCF1 RPS11 SNX4 APMAP HEXB CST3 FDPS SSB RBP4 MSRA GYG1 MVP ELAVL1 ECHDC3 PSMA5 B2M COQ8A MMUT HSD17B4 TARDBP PRMT5 VDAC2 RPS28 RAB21 PLG EPRS1 GPD1 APOL6 COL14A1 TPP1 TUBA4A ATP6V1B1 HPGD COPS7A PDCD6 DDAH1 ATP1A1 AKAP12 PACSIN3 MRPL49 EIF3K DSTN DMTN POLDIP2 AKR1A1 DLAT RPL19 LRG1 GLS SNX5 ANXA2 APOA1 DTYMK HIBCH TTC38 DDC NDUFV1 IBA57 DCPS SND1 HADHA SF3A3 RNASET2 IGFBP7 ECI2 ASL PKM CTNNB1 RPA3 APEH GCA PAH HSPE1 GSTP1 EIF2S3 KTN1 STUB1 TKT LUM GATM ACAD9 KRT1 ACTBL2 SRP9 C9 DMAC2L HSPA8 SPP1 MAOA GCSH HYOU1 TACO1 PRDX1 GNAI3 NIPSNAP2 NDUFS8 GAA NDUFB4 DMGDH LMAN1 XRCC5 NQO2 LAP3 ACO1 PSMA4 ACADS UQCRC2 NES CDH6 CLTA RENBP CMYA5 NAPA SLC4A4 MRTFA RPLP1 L1TD1 IMPA1 TALDO1 PCCA CCT7 CSTF2 HK1 UFM1 AP2M1 CAPZB COPB2 VDAC1 LASP1 RPL3 ACAP1 PPA1 TSFM OCIAD2 PLEC TES PPP1R7 COX7C HNRNPA3 EWSR1 SRSF2 ACO2 DYNC1H1 CDV3 NDRG1 PDIA6 ITGAV ATP5PO FLNA DAB2 PSMD2 ACY1 CAPN1 PICALM SUCLA2 PSMC4 AOC3 NIPSNAP3A EZR NRIP2 CRK FARSB KRT18 CSK PPP2R1A LAMB2 ALDH18A1 ISOC2 PMPCA GGH EEF1D LDHA PSMB9 S100A11 PSMC1 RAB1A G6PD ETHE1 EPHX2 KGD4 CALR BACC1 MGAM KIF5B PDXK MAP4 CAPZA2 DNPEP AAMDC TPM1 HDLBP SMIM20 PSMA1 LYZ DYNLRB1 SLC3A2 HINT1 TINAG FTL IQGAP1 ERP29 APEX1 NUCB1 GM2A UMOD CPNE3 SFXN1 BKGD LXN PGK1 VIL1 TUBB BAG3 CDC37 SCIN RPL13 HINT2 HPRT1 MTAP SON KCTD12 NNT CLIC4 RBPMS NDUFS1 PCYOX1 SCLT1 STXBP2 AIMP1 LGALS3BP CAT ATP5PD PDHB ASRGL1 ACADM TPM2 MYLK PRDX5 MX1 YWHAQ SACM1L PDCD10 SERPINB1 G3BP2 SSR1 RPS7 ATAD3A GGT5 DARS2 RPL28 IARS2 ABHD11 CTSB PPP3CA CRAT
